Gene lists read by software from the paper's tables and supplementary files (Rummagene). Names were converted to human gene symbols, whatever the organism studied; row order is not kept.

Genes (92): ACAD8, ACLY, ACTL6A, ADARB1, ADGRD2, ADSS2, ARMC5, ATP2A3, ATP5F1C, ATP5IF1, BBOF1, BCL2, BCL9L, BHLHE40, CCDC88C, CHCHD5, CIMAP1B, CSAD, CTBP1, CYP11B2, DUX4, ELAVL3, EPN1, ESYT2, FBRSL1, FBXO44, FGF18, FKBP1A, FLI1, GABPB2, GLUD1, GNAS, GP1BB, HINT1, IL34, ILF3, IRF2, KCTD5, KDM1B, KLF7, KLHL24, LMNA, MAPK8IP2, MAPK9, MAPRE3, MARCHF5, MORN1, MTA1, NDUFB8, NONO, NOP53, OGT, PCGF5, PDCD4, PDLIM7, PEBP1, PIK3IP1, PLEKHG5, PLEKHN1, PPP1R8, PRF1, QKI, RAB11FIP4, RAB7A, RABGAP1, RALGAPB, RBBP4, RBM48, RNF166, RNF19B, RPS11, RUNX3, S1PR1, SAP30L, SCNN1A, SFTPC, SLC23A2, SLC25A37, SRSF1, SSC4D, TFRC, TLNRD1, TMEFF2, TNPO2, TNRC6A, TRIB2, TRIM8, UBE2J2, VMA22, VRTN, ZFPL1, ZNF205
Column: 1755-8794-6-23.nxml--Unnamed_0
Caption: Gene expression was profoundly altered in the uremic subjects. Approximately **2**  Most highly differentially expressed functionally defined genes in uremic subjects by comparison with normal controlsSymbolUnder-repesentedATP2A3MESDC1FBRSL1RNF19BATPIF1FKBP1AILF3RBBP4PEBP1CTBP1HINT1KLHL24KDM1BMTA1KCTD5CCDC115SLC23A2ACAD8RAB11FIP4NONOTNRC6ANDUFB8OGTATP5C1MARCH5PPP1R8RALGAPBIRF2ESYT2BHLHE40RABGAP1GABPB2QKIFLI1RAB7APDCD4BCL9LRNF166ACTL6AS1PR1GLUD1C7orf64CCDC88CCSADADSSSRSF1LOC93622ACLYPRF1MAPK9KLF7PIK3IP1TRIB2Over-representedMORN1FGF18C14orf45ZNF205ADARB1GLTSCR2SAP30LODF3BSRCRB4DTNPO2MAPRE3LOC100507328 LOC100508591DUX4RUNX3PCGF5GPR144MAPK8IP2ZFPL1PLEKHG5ELAVL3FBXO44UBE2J2IL34DKFZp761P0212SLC25A37SCNN1ASFTPCPDLIM7ARMC5PLEKHN1GNASEPN1BCL2CHCHD5TFRCRPS11C17orf51LMNACYP11B2TMEFF2GP1BBTRIM8VRTN

Paper: PMC3706221
